Paper: PMC12230718
Gene lists read by software from the paper's tables and supplementary files (Rummagene). Names were converted to human gene symbols, whatever the organism studied; row order is not kept.

Column: gkaf390_supplemental_file.pdf-9-Unnamed_2
Genes (19): ABCC1, ALAS2, BAP1, COL14A1, CSF1R, DRP2, E4F1, FBXW4, FTH1, FTL, GAREM2, HIVEP2, IKBKE, INPPL1, IQSEC2, LIMS3, MDN1, MTMR4, SLC40A1

Column: gkaf390_supplemental_file.pdf-10-NR2C2
Genes (23): CACTIN, DVL2, PLB1, PLEKHA6, PLXNB1, POLR3B, PTPRM, R3HDM2, RNF216, SHKBP1, SLC11A2, SLC4A3, SNRNP200, SRGAP2B, STIL, TCERG1, TFRC, TGM2, TRIO, TTN, ZAP70, ZC3H7A, ZHX1

Column: gkaf390_supplemental_file.pdf-11-CCDC61
Genes (22): CDH20, COG4, IGSF1, KAT6A, KCNAB1, KRT27, MAP4K4, MORN4, PDE4DIP, PKP3, PRPF40B, PSAPL1, RAD21L1, SIPA1L3, SKIDA1, SPTBN4, SQLE, TKT, TMEM131L, TMEM245, TRA2A, TUBA4A

Column: gkaf390_supplemental_file.pdf-12-CDK6
Genes (22): ABCA5, ADCY8, ARHGEF10L, ATG16L2, CDH6, CRY2, DENND6B, DVL1, GRIK3, KCNB1, KCND1, KCNJ6, KDM2A, MYCL, NEFL, NRG3, PALMD, PRKG1, PYGM, RARG, SIPA1L3, TNRC18

Column: gkaf390_supplemental_file.pdf-13-TMC7
Genes (23): ADAM22, ADAMTS2, BCL11A, BTBD1, CDK19, FBXW9, FIGN, FOXN3, HIC1, MBP, MFSD6, PBX1, PCDH19, PEAR1, PKHD1L1, PWP1, RALGAPA2, STAG2, TEAD1, TEX15, TTLL4, WASF1, ZFTA

Column: gkaf390_supplemental_file.pdf-14-PER1
Genes (22): ATXN2L, CAD, CSGALNACT1, CSMD2, EED, EML3, KCNJ15, KCNK12, LYSMD1, MAPK8, MYOM2, PPP1R3F, RAD54L, RBCK1, RECK, SETD2, SIL1, SPATA2L, TENM3, TIAM2, TRAF4, UBR2

Column: gkaf390_supplemental_file.pdf-15-CDV3
Genes (22): ADAMTSL1, CSMD1, CYBRD1, DYNC2H1, ESRP1, GFRA2, GLRA3, GRIN2B, HDAC9, ITGB3, LDB3, LRP1, MAGED2, MAP7D2, MCM4, NBEA, NEDD4, NOMO1, PFN2, SACS, TBP, WDR62

Column: gkaf390_supplemental_file.pdf-16-PHLPP2
Genes (22): AR, ATP6V0D1, ATP7A, BCAT1, CROCC, DLG5, ESRRA, GNAS, GSTCD, KCNQ3, MAG, MTSS1, MYO5C, PCDH10, PIK3C2G, POU3F3, STIM1, TRAPPC8, TXLNG, XPO5, YWHAG, ZBTB20

Column: gkaf390_supplemental_file.pdf-17-PLEKHA1
Genes (10): ANKRD40, CPLX2, GRM3, HEATR1, MOCS2, MORC3, RNF214, SEMA5A, SMO, WNT4
